Gene lists read by software from the paper's tables and supplementary files (Rummagene). Names were converted to human gene symbols, whatever the organism studied; row order is not kept.

Genes (9): C6, C7, C9, C2, C4A, C12orf57, SUPT20H, C5, C3
Column: ijerph-18-06205.nxml--DCC
Caption: The directors and employees had different backgrounds, listed in Table 1 and **Table 2**  Daycare centers’ characteristicsC1C2C3C4C5C6C7C8C9C10C11C12C13

Paper: PMC8228840
